Gene lists read by software from the paper's tables and supplementary files (Rummagene). Names were converted to human gene symbols, whatever the organism studied; row order is not kept.

Genes (1973): IER5L, IFITM5, PRDM5, DYTN, GYG1, PHTF1, TMEM43, GJD3, MYBPC3, CD302, C7orf25, LIPN, LOXL1, ERVMER34-1, MKNK1, GIT2, CYP27A1, FPR2, HLA-DRB5, ZBTB37, PHKA2, CPNE3, HEMGN, THBD, FBXO43, ATP11A, TRPC6, SLC7A11, CCDC125, STX3, GAS2L3, PER2, MGAM, CHERP, MPO, PPL, GDPD3, RRM2B, ARHGEF40, PILRA, PXK, ADGRG3, RGCC, MEF2B, RP2, CORO6, CD63, RALB, USP9X, LEP, PXN, POR, FLOT2, HYAL3, MSRB3, CNGA4, MCC, SLC25A44, SCN2B, FAR1, TNFRSF10B, ARID1A, NUAK2, CARD14, KIF1B, PHC2, NTSR1, PLEKHG3, MYO7A, FAM114A1, CEBPA, TMEM91, TNFRSF1B, RNF122, OGFRL1, PRRG2, KIDINS220, KDM3B, HNRNPAB, NBEAL2, FCGR2A, CYP2D7, ACRBP, F5, NR4A2, NR2C2, INKA2, HBM, NEDD4, RAB43, AGPAT1, KAZN, MITF, ANKRD33B, CRAT, DDIAS, PDPK1, UBE2W, SH3RF3, PSEN1, RELT, DLG4, EEPD1, GALNT7, CEBPE, HSPB6, KCNJ15, TBC1D1, MOB3A, C1R, RPL39L, FCHO2, VPS8, PEAK3, SYNE1, RGL2, EBLN2, TMEM88, PPP1R12B, VSIG8, CRYBG2, SEC14L1, CFP, CCN3, ATP6V1C1, SPACDR, WNT11, LETM2, TSPAN16, RRP12, KCNH7, EPCAM, COPA, ZNF33A, EFCC1, NFKBIA, KDM7A, LST1, RGS14, RPGRIP1, TLR6, METRNL, HLA-C, PRUNE2, VSTM1, IL1R1, P2RX1, SYN2, DZIP1L, PLIN4, FRAT1, ITGAX, MAP1B, RBM47, SIGLEC10, TCP11L2, USP49, SNX32, KCNK7, STON2, PRR7, SOX6, CLEC4E, LYVE1, PHF20L1, ARHGAP23, PTPN23, CXCR4, TMC4, ADGRE3, BEST1, ARRDC4, SLC28A3, PLD2, CPD, CKAP4, ASF1B, KMT2D, WFDC12, KANK2, CPQ, MTMR3, GPRIN1, SRCAP, MYB, HSDL2, VPS37B, PREX1, ALCAM, CD109, GRB10, HEATR5A, VPS9D1, RXFP2, PGF, PLAC9, NECAB2, IDI1, TLR10, PTBP3, TXNRD1, PARVB, GALNTL6, RPS9, MYADM, PDK3, CHST8, EPAS1, HAUS4, MAP4K4, RDH5, CTDSP2, KIAA0232, MSN, LRRK1, NUMBL, MCTP1, MT-ND5, FOS, UBE2J1, HYCC2, IFT81, ARHGAP24, ALDH1A2, C1orf116, RGS2, TCF7L1, NUP58, HSPBAP1, SH3PXD2B, ZNF333, MARVELD1, KLF5, NECTIN1, SNAI3, LDLRAD3, SLX1B, PTTG2, RAP1GAP, CD9, ITGA1, BAZ2B, ICAM1, VNN2, TLR4, KCNK6, USP43, TSPO, PIK3CB, TOM1, AOC1, CAB39, EFEMP2, AMN1, TNFSF12-TNFSF13, F8, CCDC170, PPIF, PPP1R3D, PPP4R1, NCAPG, NUDT16, LTF, RHBDL1, ABCA2, INSL3, PRKCD, PTPRN, KNSTRN, VAV3, CCDC24, RAB31, RC3H1, SSC4D, LRRC75B, RTN2, PDGFC, MAVS, IL4R, ERLIN1, TIRAP, TOB1, CADM4, HBD, MAP3K2, RAB44, NLRC4, GAA, SLC22A15, BCKDHA, ZFYVE16, LAIR1, DOCK5, PHAF1, SLPI, SPATA2, CLIP1, PRKAR1A, SESN2, TIMP2, CYTH4, TNFSF14, RCOR1, PTP4A3, RAF1, LIN7A, CRACR2B, TAS2R60, TMPRSS9, ZNF445, KCNS1, MPZ, MT-ATP8, KIF13A, INHBB, SHISA7, ABCA7, CHMP4C, ALOX12, RIOK3, IFNGR1, SPATA1, ADGRE5, RFX2, HBG2, PPEF2, SCAMP4, REPS2, F11R, U2AF1, NKAPL, SIRPA, BCAT1, AFF2, LMTK1, HOXA2, FAM53C, WLS, PLTP, CLK4, CSGALNACT1, KCTD20, ZDHHC18, SIRPB2, TEX22, TMEM154, KY, TMSB4Y, DNAH10, BTNL8, LTA4H, MMP15, GP1BA, DRC8, C17orf107, TAOK2, SDCBP2, CEP63, ITPKC, MSRB1, JUND, MOSPD2, ITGB2, MBP, TMPPE, WWP2, FAR2, KIF24, SLFN14, NEDD4L, CHRNA10, ACAP2, NHS, PRRC2A, ZNF20, ZDHHC19, PKDREJ, STXBP5, CKLF-CMTM1, ZZEF1, TST, JDP2, MT-ND6, GPRC5C, F12, CAVIN1, COL9A3, FBXL20, RBM44, MED12L, TNPO3, STEAP3, MAST3, CCDC9B, IFNAR2, TRPV5, GPR141, HBA2, TBC1D30, SPOPL, LRFN4, TMEM185B, EPHB4, RELL1, TMEM158, OLFM4, ESPN, ATG7, UPP1, CEACAM4, NSD1, LGALS4, PYGL, RPH3AL, ACTN4, ANKRD6, SLC40A1, RPGR, HECW2, SMIM5, CLEC12A, ITGAM, FOSL2, MYO5A, LMNA, TMEM44, DTL, NLRP6, DAPK1, TRPS1, LBR, HK2, NT5DC4, FSTL3, NOCT, CALD1, RPL36A-HNRNPH2, OSBPL1A, FBXO38, SLC12A9, KIF3C, SPEN, KDM5C, GOLGA2, ZNF486, GP6, NEDD9, GJA4, ACVR1B, NRBF2, PFKFB4, CLDN9, ADGRE2, EDEM1, RUFY1, MBOAT7, SPATA33, SLC2A1, PLCB2, PF4V1, FRMD8, NR6A1, PLBD1, HLA-E, RAB32, MMP25, SOX4, RTN3, ZNF442, UNKL, BTN1A1, DYSF, RBP7, STX16, SYAP1, CD55, MMP19, DBN1, ZGLP1, NXPE3, ANKS1A, AP1M2, RGPD2, TEKTIP1, KIAA0513, ZNF185, SAMD4B, KNL1, SH3BP5L, DPEP3, TPCN2, STARD5, POC1B-GALNT4, DSTYK, ITGA7, TP53INP1, NAPRT, ATP6AP1, KIAA2012, SLC6A4, TLR1, PHLPP1, ATP7B, FADD, TRIM7, DNAAF11, ARG2, HPD, GNMT, RIPOR2, MAN1A1, RESF1, C5AR1, STAT5B, RCN3, TIAM2, VNN1, DUSP1, RETSAT, RHAG, USB1, HTRA1, BICRA, C3, OPLAH, VEGFA, OSGIN1, SLC12A1, ZBTB7B, CBL, ZNF182, FCGR2B, GYPE, S100A9, TUBA1A, MBNL3, CEP19, NT5C2, PLAUR, PPP1R10, PTPN12, DTX2, IGF1R, MYZAP, EPHB1, INTS3, DIPK1B, ADORA2A, SLC67A1, MARF1, TBKBP1, CXCR2, LRRC61, TMEM17, GLI1, CAMK2G, ZNF516, LRP12, ATP11B, TMCC3, DTX4, MAP3K3, SLC19A1, IDS, C1orf226, SPATC1, ZNF319, CMTM1, KAT6A, EDEM3, TPTEP2-CSNK1E, SPAG9, RASSF2, PPP1R3B, ERGIC1, RET, ASRGL1, ICAM5, SLC25A37, LYST, HP, PACSIN2, TDRP, CD46, VCPKMT, SEL1L, KIAA0825, CAPN3, PADI2, MAK, TMEM184B, BAIAP2, SIPA1L2, CD59, CLTCL1, ITGA5, GATAD2B, VWF, IMPA2, RAB3A, ITGB4, FOLR3, PTH2R, STXBP3, NCOA4, IKBIP, COL18A1, FMC1-LUC7L2, CHRNE, SLC38A5, TET3, SAMD14, NCKAP1, MPP7, S100A11, LRRC57, LPAR2, MISP3, ZFYVE1, ETV5, GLUL, LRG1, LEPR, POLR2J3, CACUL1, LIMK2, LASP1, ALKBH4, GCOM1, NSUN7, ZBED6, THBS1, ECHDC3, OSBPL11, IP6K1, RASL11A, CYSTM1, ACTMAP, UBTD1, SNRK, TRIM39, HMGB2, GADD45A, CREB5, UBXN2B, BMAL1, PPM1H, GRTP1, OMG, GAB3, FAH, ALPL, TM6SF1, MDM2, SEMA4A, DOCK2, HEXIM1, ZNF746, ORM1, CCPG1, NOMO2, LGALS12, BRWD3, SFRP2, MGLL, ABCC4, CSAD, CASTOR2, PSD3, DNAAF4, SLC22A16, REM2, APBB1IP, SSH1, TFRC, CD58, GSR, GDF15, PLB1, ASH1L, GNAL, CTSE, CORO1C, RNASET2, PPP1R12A, S100Z, HMBS, HGD, DCPS, PYGM, SCNN1A, WDFY3, OSTF1, SULF2, NATD1, ARID5A, ICA1, ECT2, MPL, PLEKHG6, NFKB2, UPF1, NLRX1, TP53INP2, PELI2, EIF4EBP3, NKX3-1, TFEB, IFNGR2, FANCB, EP300, SH2B2, EHD2, ZBTB47, C1orf56, SLC9A1, TRIQK, BBIP1, DRICH1, BAZ2A, SYK, ZNF641, ABHD5, RBP5, CLEC2L, C6orf163, CYP4F12, MAP3K20, BEND2, EPS15L1, FLT3, SLC38A10, SEMA4D, GGT1, PRAM1, KCNE5, ARHGAP30, SEC14L5, SLC6A6, SDC4, ZNF292, COLGALT1, ERN1, IQCE, SOD2, USP15, HES6, BAG6, BMX, MAU2, TBC1D3L, CLDN5, SHROOM1, TREML4, TPK1, TUBB2A, CR1, NDUFA3, SHOC1, XKR3, PHF12, MYH9, TGFA, CLMN, PGBD5, MEF2D, MAPK14, LRRTM2, ZNF217, PDE3A, HLA-G, FBXL13, KMT2C, QPCT, PTPRC, NQO2, TEDDM1, PLCH1, AGTRAP, CXCL6, IL18R1, PIGB, ATP7A, SLC31A2, GTF2H2C, STIM1, GSN, JAK3, FUT7, PAPSS1, KCNRG, PRKACA, LGALS9C, CORO2A, LPGAT1, IL17RA, SOWAHD, BIK, SRPK1, ARHGAP19, HTD2, RPS6KA3, SPC25, IRAK3, PKNOX2, RARA, FAM177A1, PROK2, BCL6, SLC37A3, SLC8A1, SSH3, SLIT1, CTSG, NFKBIB, DPCD, NFIB, HMGN5, PLCG2, APPL2, C1orf198, C16orf54, APOBR, RIBC2, KIAA0319, FKBP1B, MAST1, MYO9B, SKAP2, LMTK2, PTPRJ, ADARB2, CTIF, JSRP1, HEY1, GRIN3B, PRDM2, VSIR, BICD2, C8orf88, FLOT1, PSMB3, ALOX15B, OLIG1, NCKAP5L, CMTM2, CARS2, RAB27A, FAM209B, S100A8, FSCN3, ATP9A, FRAT2, SLC22A31, UBA1, SMIM1, CENPU, CSF3R, BEX1, HIPK2, KIFC3, LRRC4, CUEDC1, CAPNS2, KCNH3, ZNF281, PRCP, E2F2, ZBED1, MECOM, LILRA6, B3GNT9, SNTB2, BASP1, MND1, CCNB1, ANGPT1, SPATA2L, HAPSTR1, TACSTD2, SRPK2, RRAD, KDM4B, MPZL3, PLOD1, LCN2, EZH2, GRAMD1C, GNL3L, SLC6A9, TBC1D10B, TGM2, RNF175, APP, IQGAP1, SLC22A1, SYNM, ZNF687, RAB19, AURKA, HM13, PAM, CMIP, JUNB, GPC2, PARPBP, FAM124B, CDA, GLTPD2, PRELID2, C5AR2, EXTL3, GK, GALNS, NEIL3, CXorf65, DEFA4, KLHL21, PLIN5, PPM1N, KCNE3, CEP295NL, KCTD21, UPB1, PLEKHM1, ZNF385D, PCYT1A, PSRC1, AQP1, PGLYRP1, VSIG4, TMTC1, GCNT7, CTSK, PSD4, ABCC3, SMIM10, KREMEN1, ZNF354A, PPP1R18, INKA1, ECE1, NABP1, FLVCR1, HLX, CFAP119, MTMR10, SKA3, LRFN1, FRMD4A, PGD, IL1RAP, ORC6, ST7, SPRED2, GBA1, ANKRD35, XIRP2, JAG1, ODC1, PFKFB3, CTSA, TIMP3, CCNE2, NIN, ANKHD1-EIF4EBP3, THEMIS2, TLN1, CLCN4, FNBP1L, MSRA, DNM1, KCNG2, SETD5, DSC2, ID1, PRR11, CENPS, OSBPL2, PROS1, RNF182, AHCTF1, HSF4, MYH11, NADK, TDRD9, TSC22D1, WFIKKN1, TRIM9, KCNQ1, NFAM1, MELK, RETN, PXDC1, SPOCD1, TRAPPC3L, MFSD6L, SEMA6B, MNMIP1, LRRK2, B4GALT1, NHSL2, KRT23, SULT1B1, XKR8, HSPA1A, TBXAS1, ASCC1, HLA-A, OTULINL, PGM1, MAN2B2, NCOA1, PBX2, AFDN, MPIG6B, MYO1F, CA8, FLNA, SAP30, SH2D3C, WDFY4, TLR5, RB1CC1, TMC5, IL6R, NAIP, NCOR2, AQP9, PKD1L3, SLC35E3, ANLN, CASP8, SLC15A4, WWC3, TUBA4A, LOXL3, GPSM2, CLIP2, LAMP2, ALOX5AP, TCN1, DYRK3, PRPH2, CFAP45, VDR, CSF2RB, SLCO3A1, PIKFYVE, VASP, ANKDD1A, RHD, SLC11A1, NBPF9, ACTN1, LINGO3, RYR2, CATSPERH, OAZ2, ST6GALNAC2, SLC44A2, TECPR2, CNR1, ZMIZ1, GABARAPL1, HOMER3, CAMKK1, METTL9, GPR107, RFLNB, CNTNAP3, C3orf62, SLC22A4, RXRA, TMX4, WDR47, SOS2, TREM1, DYNC1LI2, CIC, RAP1GAP2, PTAFR, XPO6, CCDC88B, NFIL3, THRB, TANC2, GAS7, ZFP92, FHL2, LPIN2, CCIN, SFXN5, TMEM45B, SIRPD, C4BPA, TNRC6B, FAM217B, MCTP2, MAPK13, IRF2BPL, CSNK1A1L, PLXNA2, RALGAPA2, KATNBL1, WASF3, ARSG, SMG5, BCL2L11, CAP1, STX7, SLC43A2, NCF1, ARAP1, ZYX, NCBP2L, ZNF503, PPARG, BICRAL, PRSS36, NICOL1, CARD9, CBX4, KCNK5, ATP6V0D1, TP53I3, MAFA, TMEM176A, HAL, USF3, TMEM273, CDH26, SERPINA1, PRSS57, GAB1, WIPF2, CD177, AGAP2, GPR27, CLASP1, LAT2, DGKD, AKNA, SLC39A4, BAMBI, TSHZ3, TXN, NMNAT1, CTNNAL1, ABHD16A, BLTP3B, MBD6, ITCH, PITPNA, PNPLA1, DPF3, TSEN34, CFLAR, EGFL7, SORD, BPI, GUCY2D, PDZD8, IL18RAP, TGFB1I1, CAMKK2, DNAJC3, CXCR1, LRRN2, CDKN3, RUMY3, AGO1, ARMH2, CHD4, HYAL2, ABCG1, MXD3, LGALSL, KLF16, STK35, ZDHHC2, SORL1, NFIA, DACH1, ANKRD9, TLN2, REC8, ACIN1, QRICH2, ANKRD55, KL, FKBP5, NOP10, C12orf76, ANKRD13A, TLE3, PLD3, MYCT1, TAS2R40, SIGLEC9, DGAT2, GRB14, IL1R2, QSOX1, FMN1, PKNOX1, PFKFB2, LY6G5C, SLC16A5, CDK5R1, ABR, VMP1, TAPBP, ALDH3B1, RNF144B, WHR1, CLEC5A, HIP1, MCL1, FGR, COL24A1, ELL, ARAP3, PJA2, F2RL1, CBS, SLC35F5, RGL4, KIF15, SERINC2, CEL, SRXN1, NCBP3, SCAF1, FAM168A, ANPEP, SLC16A3, UBOX5, LRRC32, DHRS13, INPPL1, RNF103-CHMP3, KCP, KBTBD7, TNXB, IVNS1ABP, CLDN10, DGKG, ANTXR2, TSPAN2, CEP170, RPS6KA1, STK4, WNK1, RPH3A, CYP4F2, KCTD3, XKR7, ANTXRL, NDST1, GADD45G, SCN9A, PPM1E, RNF39, IFNAR1, SNAI1, SSH2, MINDY1, SPX, CD300LF, NOXRED1, ATG2A, IRS2, COL9A2, DNAH17, IQCN, SEMA4B, ARL11, NUP98, SEC16A, SORCS2, CRABP2, PTMS, DOK3, APOA2, OSCAR, MTG2, CTBP2, ANKRD34B, RAB36, CSF2RA, GAK, LITAF, USP35, DNAJC5, ARID3A, TPST1, ATP6V1A, HCAR3, HES1, ANXA9, PTGIR, SLC15A3, FAM163A, MXD1, IQGAP2, DEFA3, PLD1, TMEM38A, ABHD12B, MMP9, STK10, GALNT2, CCNG2, PLIN3, GJB6, MROH6, UBN1, MICALL2, LTB4R, DHRS7B, CDK14, BBC3, MSL1, NLRP12, PROM1, TNNT3, RHOBTB1, H6PD, GPSM3, LCP1, LAMP1, GNG10, GPAT3, PPM1F, SAMSN1, PPT1, CLEC11A, NBPF26, PTX3, IPMK, DCP2, OXER1, OVCH1, SVIL, AGO4, RAMP1, TRIM27, SPATA20, SLC25A29, LONRF3, TNNC2, GHRL, NOTCH2NLA, SERPINB1, NFAT5, KIF18A, PDGFA, TNFRSF1A, CHD7, M1AP, ZCWPW1, TADA2B, SGMS2, BEND7, NACC2, KCNJ2, PDLIM7, THOC5, YIPF4, ZXDC, OCRL, NUMB, CLC, DRC12, TP53I11, CYGB, OPRL1, NRARP, ACSL1, LILRA1, HS3ST2, RUBCNL, CHST15, ZFP36, UGCG, PPIP5K2, QTGAL, MAOB, PPP1R15A, NME8, TNFRSF10C, FAM220A, MED12, MAP2K1, VEPH1, VWCE, PCP2, SERPINB10, LILRB2, PTPRE, SLC7A5, SMIM3, SYCP2, NDE1, VPS39, CXCL5, FNIP1, CXCL16, TLCD2, ZC3H12C, PPFIA1, GSG1L, RNASE3, HPGD, CRHBP, TTPAL, HCK, RUNX2, TMED8, ZNF821, S100P, CRISP3, TSPAN7, COL23A1, AVIL, MYH7B, GBE1, GPER1, PECAM1, LILRA2, MINK1, LPCAT2, TUT7, RNF149, PAQR4, CPPED1, FCAR, ISCA1, GNG8, DEF8, GGA3, DOK4, MMP8, AGFG1, STEAP4, GATA2, DLGAP5, GNRH1, PLXDC2, HDAC7, SMAP2, IER3, SMG7, ST6GALNAC3, DSE, ZFP36L2, YOD1, LOC102723475, ATP8B3, CREBBP, ELANE, GABRR2, NPL, MS4A3, WASF1, RAB3D, RSPH3, SNX18, AKTIP, LYN, MAP7, HEPACAM2, KIF27, SMARCD3, C1RL, BGLAP, PTGS2, TMEM65, ARL4A, HIPK1, HDAC4, KIF21B, MEIS2, RASSF3, SLC49A4, OSGIN2, SIPA1L1, PEX11G, C1orf115, SUSD6, ATG16L2, S100A12, PTPRN2, GNAQ, SLC25A18, CHFR, CLEC12B, ARHGAP26, CRISPLD2, LAMB2, TNRC18, PLGLB2, MAFK, VEGFC, TUBB6, HSD3B7, GCAT, RNF141, LTC4S, SUPT6H, TMBIM4, AMDHD1, CCDC9, RBM5, CYP2D6, EGLN1, CDKN2B, ZIM3, CTRL, ALOX5, ITGAD, MEGF9, NCF2, GP1BB, RASGEF1A, INSR, NOS1AP, ROPN1L, ALPK1, TCEAL9, CEBPD, B4GALT5, ADRA2A, GRAMD1A, AQP10, LSMEM1, PIK3CG, CHST7, SLC68A1, ZYG11B, UBA52, AP3S2, LARP4B, ZNF219, PRCD, HRH2, TSPAN33, CAT, SNX27, CXCL3, RAB13, CRYM, SULT1A2, GRINA, PDE2A, GLT1D1, AVPR1A, EMID1, BEGAIN, HLA-F, KLHL2, TRIOBP, HK3, TLR9, RAB11FIP1, CD24, UBR5, AGER, NFKBIZ, RHCE, FAM174B, TNFRSF19, LSP1, KDELR3, ENTPD1, RSRP1, CSTA, ZMYND15, GNA12, NCOA6, RNF24, CAMP, CCDC73, USP22, DHRS12, APOM, PHF7, TJP2, SLCO4C1, TNFRSF12A, MID1IP1, ARHGEF12, ADAM8, ZNF804A, LILRB3, FOXO4, LRRC70, EMILIN1, PAQR6, CA4, CHST13, CDC42BPA, FKBP9, PAPLN, CABP5, SULT1A3, ARFGEF1, BRPF3, ADAM19, RGS18, METTL21A, TMOD4, CDKL5, SERPINE1, RFFL, MARK2, LIMK1, GALNT14, GLIPR1, ZNF865, CFAP161, EXT1, CFAP58, PGM2, NECTIN2, INPP5D, VASN, RP1L1, FGF23, ST3GAL4, SUPT4H1, CDK19, PLEC, SIAE, PRDM8, ARHGAP27, SYN1, SF3B2, CLK1, ZNF106, MBOAT2, NCF4, PAPSS2, ZSWIM4, DPY19L3, NRM, GRB2, EBI3, LRRC25, CXCL2, STS, MAN2B1, ASPH, CKLF, SLC12A6, SETD1B, CLEC3B, GOLGA8H, SPRY3, RNF208, ORAI2, DPEP2, LRP3, IGF2R, CD82, TNNI2, F8A3, AMACR, PLAU, SIK3, SMIM24, ERV3-1, NEK6, P2RY1, CACNA1E, TMIGD3, HIPK3, SBNO2, RBPMS2, TMEM176B, TK2, KCNE1, AOC2, IL13RA1, ETS2, CHRFAM7A, RYBP, ERF, CXCL1, ZNF775, HSPA1L, TMEM127, FHDC1, APAF1, ABAT, FCGRT, JARID2, GBA2, CITED4, MME, SCN1B, TMEM164, IFRD1, P2RY13, FGD3, BAIAP2L1, AREL1, MAP3K7CL, NHLH1, LRMDA, SPINT1, NID2, TREML2, ACOX2, KDM5B, GFOD1, NOTCH2, SP1, SPDYC, GUCY2C, EVI5, TEX9, SULT1A1, TENT5C, LSMEM2, CDC42EP2, SLC45A4, B3GNT8, TPM4, CLSTN3, TRPM2, SMURF1, STPG4, LDHD, DICER1, VWA7, CLEC1B, SIRPB1, PROSER2, OSBPL9, LRRN1, MAEA, EFHC2, NDUFS1, GCA, PLK2, SLC2A3, COL11A2, FSCN1, TSPAN14, TLR8, TSC22D3, SEMA3C, CMTM4, FBXW2, ATP2A1, ABCC6, SPI1, ZBTB22, ZNF697, CPNE2, MYL5, RAPSN, FAM110B, KIF14, ACOX1, ANXA3, TNFSF4, ACSS3, NOTCH1, TRIB1, PRMT2IP, JAML, MBOAT1, POLR2A, AMPD3, TBL1X, TLR2, FHL3, CNTNAP3B, B3GNT5, NRN1, VSIG2, GAB2, FAT2, MPZL1, CD93, NECAB1, LEFTY1, MAPRE3, BEX3, TMEM132D, RNPEP, PELO, MFN1, PRKAR2A, BOD1L1, VPS28, MCEMP1, NFE2, SLC5A9, MAPK1, ADCY4, RIN3, ARHGAP42, CA3, ZFP36L1, DDIT4, EXOC3, E2F3, CA2, IFITM10, ARG1, EPDR1, NFRKB, SDCBP, ZC3HAV1L, SLC36A1, NDEL1, PELI1, ABHD2, RASGRP4, SNX13, APMAP, SLC67A2, FAM20A, SLC44A1, PIM3, YWHAH, ROM1, NBPF10, ATP6V0A1, NOMO3, RANBP17, TNFRSF9, FPR1, SLC25A40, ANXA11, FRY, PADI4, CARD8, CLEC9A, FES, CPT1A, ALDH2, ZNF467, TBC1D2B, SOX15, PLAGL1, PCP4L1, ASAH1, BRIP1, TEX2, SUOX, KLC1, CHPT1, APH1B, ADORA3, STAT3, PIK3R5, MAML3, STBD1, ZNF630, HDGFL3, MYLK, GPANK1, PTPRF, CEACAM3, ZNF592, CELF2, DENND3, SORT1, PKN2, TNFAIP2, MLC1, FGD4, CR1L, PLXNB3, TEX29, CWC25, AGPAT2, EHBP1L1, CD151, PGS1, DCST2, TRPM6, TMEM121B, CYBRD1, SACK1A, PSMC3IP, REXO5, HAAO, LOXHD1, ISL2, GOLGB1, RILPL2, PIK3CD, RAB6B, PRKAA1, NPEPPS, HAS1, CNTD1, CDK11B, HBG1, KDM6B, NFKBIL1, OSBPL8, MAFG, JMJD6, BCL3, LTBP2, PRDM10, ZNF646, JMJD1C, DENND5A, ARHGEF37, ITPRIP, CCNJL, ST3GAL6, AREG, AOC3, NFXL1, MGAM2, ORM2, DGCR2, TBC1D14, MEFV, CYP4F3, MORC1, PLXNC1, VENTX, BCORL1, SBF2, DDX3X, VCL, NAMPT, PLPPR2, CLTC, PAQR9, MYO7B, CTBS, CCSER1, INPP5A, ST3GAL2, SMPDL3B, GPR84, SCARF1, FBN2, SPATA6, CSGALNACT2, LRRC38, ATP6V1B2, KLHL8, MIDN, SH3GLB1, UBR4, MANSC1, ABCA13, TARM1, ATG2B, ITPK1, ZBTB16, ABHD17C, GPX3, MAP1LC3B2, ZBTB34, ATXN1L, KCNAB3, SLC39A7, PCNX1, DAPK2, KLF7
Column: Table_7.xlsx-Sheet1-blue

Genes (671): FREM3, LRP2, PNPLA5, KCNK17, AGBL4, VWC2, COLEC12, TMC7, KCNJ9, SCARF2, CRYBA1, NALF1, SOX5, DNAJB7, OR2AG1, SLC22A3, NDUFC2-KCTD14, TAS2R43, SACK1C, MC2R, DCDC2, SLC5A4, ZNF385C, OR4D1, ILDR2, TSPO2, ARL17A, KCNA6, BSPRY, TSPYL6, MAB21L2, ARR3, PLK5, AK7, ADAM33, GRID2IP, C3orf49, SHISA2, PROX1, HRNR, HNF4A, OR2I1, OR52N5, ZIC3, CASQ2, CHST3, OR14L1, GDF5, CDH15, COL15A1, OR6C4, OXT, TRIL, MPPED2, NUPR2, SDS, OMD, DAND5, SVOP, DEFA1B, ADGRG4, CACNG3, MANSC4, ACKR1, ZNF878, PCDHGA11, SMCO3, MFAP4, ZFHX2, ERVFRD-1, PFN4, NODAL, FBXO17, MUC3A, GRHL2, FKBP6, JPH3, SOST, C2CD4A, SATL1, HTR1D, ZNF556, PLAC8L1, GAN, RNF152, RUNDC3B, MAP1LC3C, OR6M1, PAX3, WNT3, PBOV1, COL10A1, NNAT, BEST4, CALHM1, C1orf105, RASL10A, KLHL30, SCIN, POU2F3, CTAGE6, SLC30A10, IGFBP5, FGF2, VWA5B1, SERPINE3, SCRT2, TACR2, ROR1, EPX, FOXI3, GGT5, ENPP6, A4GALT, PRKAA2, FAM186A, CDC14C, LRGUK, ANKRD30B, OR7A5, CIROZ, RAB40A, FNDC9, FAM181B, CELA2A, TMEM132B, RASL10B, FABP7, SACK1F, KCNH6, SMIM17, GRPR, MUC5B, OR56B1, SPACA9, MUCL1, UNC5B, CPEB1, NRIP3, ATP1A4, DRD4, MRGPRE, SCN11A, PPFIA4, OR52N1, TAF11L11, SLC22A9, COL1A2, FRMPD1, SOX10, HAS2, HLA-DQA2, PRDM9, LRRC8E, TAT, GPR83, ITIH2, AGMO, SPP2, RHOXF2B, MYT1, LPIN3, LMOD3, AMZ1, ABCG8, SAMD13, IGF2BP1, DYDC2, EPCIP, HSD11B2, CCDC81, GPX2, ERN2, MSH4, CYP2C19, KLK4, AKR7L, CLEC19A, F3, ARHGEF38, NUDT10, CHRNA7, SFRP1, C3orf22, KCTD19, SPATA21, PLA2G2C, GPR12, CCN2, GSTT4, SACK1E, DEFB131B, WNT8B, ZNF723, GPR52, C1orf146, BEST2, ZACN, SCN1A, TFCP2L1, TMEM150C, GTF2IRD1, SSX1, AKR1C2, BAAT, TAS2R50, EXOC3L2, LCN8, BMP10, HUS1B, WDR87, GPR45, SRL, CDH13, NTN3, CALCRL, NUTM2G, SCN7A, PAMR1, SPMAP2L, ABCB5, TEX13C, OR5AN1, PRR15L, CMYA5, B3GNT4, ECM2, MROH7, MNS1, PALM, DCC, GXYLT2, EDN1, FAM171A2, OLFML1, FPGT-TNNI3K, OR4E1, FAT1, ACKR5, USH1G, RAB26, HTR2A, SLC6A19, ATCAY, PCDHGB3, DEPDC4, KANK4, CHRNA5, ENPP1, NDST3, ROBO2, FBXO27, DCLK3, SIGLEC12, HSPA12B, ECT2L, SLITRK2, ANGPTL2, SUSD2, PLA2G4C, PCDHGA1, OR52B6, SERPINA11, ENTPD3, GJB7, OR2T33, PRLHR, MC5R, VWA2, PPIAL4C, NAT16, KCNJ11, TRPC5, RP1, RD3, DLGAP3, FZD10, DDI1, GUCY1A2, MSANTD1, PNLDC1, GPR152, FOXE1, SHISAL1, CAMK2A, HHIP, GAGE1, CSDC2, AKR1C8, ELFN1, TTBK1, RSPH4A, GNA14, ANGPT2, ADAMTS9, AVPR2, SPDYA, OR11G2, DMBX1, ASXL3, SRRM4, AARD, TACR1, OR10G3, WNT4, SPTBN4, CEACAM19, FAM180B, OR2L2, NUP210L, SLC36A3, AMER2, GOLGA8Q, SYNPO2L, SLC2A4, OR5B2, APOE, PLET1, LDB3, PLEKHG4B, PP2D1, GRIP2, MIA, ALPP, ABCC2, NXPH3, TAS2R13, HOXA5, TMEM98, COL4A2, ANKRD53, MEGF11, OR9H1, CYP4F11, SNTG2, CX3CL1, GOLGA6L7, SOX11, PARVA, SLC25A2, RAB3C, APOD, AMER1, PRR19, POU5F1B, MAPK8IP2, OR2T12, RASGRF1, CP, MS4A15, TAS2R31, SLC34A3, MYO16, CSMD1, CCL20, LRRN4, FAM3B, OR52A1, NYAP2, HTR1F, PCDHGB7, HBZ, ANGPTL7, RHOXF2, CD8B2, CBY3, HCRTR1, IL17REL, GAD2, CYP2F1, NANOGP8, TMEM232, EIF5AL1, LY6K, PCDHB11, GLP1R, SLC35F1, CA5A, SLC25A52, SMIM18, OR2L5, UNC13C, RCOR2, TBPL2, LINGO4, PCDHGA9, ZNF843, SAXO1, SLC16A12, PGM5, CHRNB4, VANGL2, OR2C3, BHMT2, CALN1, GYPA, OR6K3, RHBDL2, SOHLH2, MRC1, PPIAP40, WDR31, SACK1B, ASCL5, C20orf144, GOLGA6L22, PPIL6, DMRT1, PLD5, HOXB13, MAP7D2, CYP2B6, OR7D2, GABRR3, SGIP1, ABRA, RELN, OR10AC1, PCDHAC1, GRM2, TUBA4B, C9orf153, OR2B11, OR9Q1, DHRS2, CCL16, PCDH10, RND1, ZC3H11B, UPK1B, FOXB1, BTNL9, LDHAL6A, NECTIN4, KCNH4, LYPD8, DSC3, DNAH3, SLC12A8, CFAP263, MYT1L, F2RL2, TCF21, LGALS14, FAM9C, GPR151, C1QTNF2, ARHGAP8, MEX3A, HYDIN, LPL, AKR1D1, ZNF730, PYGO1, MKRN2OS, SULT2B1, GGN, CNGB3, GJD4, CYB5R2, TEKT2, OR1D2, CDH17, C10orf53, FN1, AKR1C4, SALL4, C6orf141, PODNL1, XDH, KIF26A, CCDC89, OR6B1, POTEI, SLC19A3, DUXB, REEP1, KCNK3, CLDN3, LHFPL4, OR3A3, SULT1C4, PGLYRP2, RNF222, ADCY10, PCDHGA5, GRID1, CACNG1, OR51M1, RBFOX3, NPTX1, CSPG4, CTHRC1, PTPN5, GREB1L, TRIM45, RASSF8, FAM110D, GPR22, RXFP4, HSPA2, MAB21L4, CYP7B1, STX19, ZNF114, CALCB, SLC35G5, TMEM184A, PCDHGB4, EEF1A2, TGM3, TEAD2, ZNF750, PGAM4, IL40, STUM, RRH, GALNT17, GLI3, B3GNT6, PRR9, REC114, PRELID3A, GABRG3, NEBL, CTAGE8, TMEM200B, DNAH6, GJC3, ACTG2, KCNV2, SPMIP5, INSL4, SLC2A10, CHST9, CFAP141, FHIP1A, SLC17A7, TBC1D3D, SEMA3D, GPRC5A, NPR3, LONRF2, THRSP, TENM4, SYT9, GALNT5, PATE2, SIX3, GABRG2, CHRNG, PRAP1, RARRES1, CACNG8, LKAAEAR1, R3HDML, CRB2, FEZF2, DKK4, MUC5AC, INMT, ART4, ZYG11A, FOXD4L1, C9orf50, CNPY1, ERFE, ITGB1BP2, IGFBPL1, GYPB, UNC79, TM4SF20, CCDC3, TNFRSF6B, RND2, CRLF1, PRSS12, DCDC2B, WWC1, HYAL4, APCDD1L, RAMP3, TMEM132A, OBSL1, C1QTNF9, PLN, CLDN4, FGF5, CYP2A6, OR5AU1, ACP4, ACKR4, APOC2, BARX2, CFAP100, PTPRH, BCL2L14, KCNC1, SYT12, PLA2G4E, CIMAP1A, MOCOS, ALG1L2, ADAM20, KCTD4, WNT6, NR5A2, CAVIN4, ABCB11, VRTN, CSMD2, OR56A4, OR52I2, FAM9B, HIGD1C, ZFPM2, TMPRSS12, SV2B, C16orf89, GPR3, MAGI2, RTN4RL2, IGSF9, CCDC160, IGSF3, GAREM1, HACD1, CFAP210, C1orf210, ANKRD20A1, NLRP10, KCNJ3, KIAA1210, CNRIP1, HOXA6, ENAM, SLC35F4, CHSY3, OR8D1, DUX4, AADACL3, STC1, RNF17, OR2A42, CAPN8, ACHE, KCNJ13, FSCN2, GDA, C10orf67, SLC35G6, INSRR, SEMA5B, STAR, MPP3, WIPF3, DCAF5, ANKRD34C, GRM6, SCX, CCDC27, PNMA8A, ALDH1L1, RLN3, CA14, IL11, PABPC1L2A, TDRD15, TAS2R39, HIPK4, CTXN2
Column: Table_7.xlsx-Sheet1-brown

Genes (1019): FLVCR2, TUFT1, CCDC15, FAS, TMEM144, TNS3, PLA2G4A, DBF4B, MS4A6A, BRCA1, DHRS9, SPATS2L, TRIM56, TRIM14, PDSS1, CSNK2B, OLFML2B, CDC42EP3, CCDC146, SLITRK4, PARP4, CYP1B1, CREB3L2, OR52K1, DBNDD2, LMNB1, NFE2L1, SNTB1, PSAP, RNASEL, LY96, C1orf162, IL15RA, CXCL10, RPA4, WDPCP, STRN3, BMPR2, SUMO4, KDM1B, CAVIN3, STAT1, IL10RB, TRIM6, ZWILCH, SH3RF1, PWWP2B, ZNF397, ZC3H12A, SWT1, APOL1, SHISA5, VSIG10L, TICAM1, HIVEP1, ENDOU, TMEM268, SAMD9L, TMT1B, RPS6KA4, NOMO1, RASGEF1B, GTPBP1, FFAR2, RUSC2, SMPDL3A, UGGT2, CES1, CASP4, FCGR2C, MAFB, STX11, OPRD1, EMILIN2, CENPK, BAK1, ZNF366, DOCK4, ARSD, ETV6, IFI44, CCSAP, POU2F2, TMEM131, BST2, DDX39B, SIGLEC11, RNF19B, NDC80, ISG15, TXNIP, LACTB, CD86, PHF2, IGL, NSMAF, RRBP1, DGLUCY, LIG4, LANCL3, TMT1A, SQOR, FAM184B, CDKL3, GBP4, GTF2H2, OTOF, SP140, FCGR3B, LIPA, SMCR8, FFAR3, RUFY4, GCNT1, PARP8, USP18, SNX21, MCFD2, SCO2, BACH1, FNDC3B, GBP3, JPH4, SLC71A2, C9orf72, DDO, MOSPD1, PLAC8, HACD4, DDIT3, DAB2, SOCS1, ZNF230, RNASE2, MYLIP, CD300C, IRAK2, CCDC149, FXYD6, CCNA1, TAP1, PSMB9, SYNE3, FCGR1A, BLTP1, CCDC71L, RBCK1, ZNF385A, GRAMD1B, GPBAR1, GLA, SIGLEC14, DHX58, SELL, SNX20, CD300A, ANO6, SAMD8, NCOA3, TRIM38, CD68, CDH23, AXL, PLSCR2, TLR7, ELF1, ENKUR, NAGA, RAB39A, SECTM1, CBR1, TBC1D3, SLC39A11, IFI35, GASK1B, PRKCE, ZNF611, LARP1B, RGL1, RBM43, HLA-B, PTGFR, ZCCHC2, FAM89A, TYMP, IL10, FRMD4B, GRIPAP1, CHST2, UAP1L1, AKAP7, MX1, FOSL1, RAB20, C1QA, CPNE8, ADAM32, STAC3, POMC, IL15, NOD1, CASP5, SRGAP2, PIWIL4, EPS8L1, CLIC1, PPDPF, CLEC1A, MR1, SYNJ1, RNASE6, ZCWPW2, BCLAF3, CXCL11, TMEM255A, LMO2, MICALL1, AK4, SMTNL1, ARSB, IRF7, OGFR, ACVRL1, ABCD1, EGR1, ADGRA2, EXOC3L1, SLC35F6, RICTOR, NCR1, LYZ, CDCP1, THAP6, ZNG1A, CTNNA1, TNFAIP6, RUMY1, TNFSF13, CD33, CD274, EHD4, DOCK8, CALML4, AGRN, MLKL, ZNFX1, GLRX, LGALS9, TBC1D3C, IFIT1, CCNL1, ZNF200, PAG1, FNIP2, GNS, STAC, PSME2, NFYA, LAMB3, NRSN1, TMEM106A, ZNF222, RNFT1, TNFSF13B, MAML1, RAB27B, TRIM21, DCUN1D3, CNP, IDH1, GPR42, ATF7, CASP7, FGD2, TAB3, BST1, SMCHD1, DDX53, CASP3, PLEK, MOB1B, DUSP5, ISG20, SPTY2D1, TENT5A, CARD16, ADAM9, GNB4, TMEM51, PTEN, HSPA6, GUCY1A1, BAZ1A, ETFRF1, P2RY12, JAK2, DYNAP, OAS2, COL8A2, KCNK13, CUL1, TMEM79, ARHGAP18, KIR2DL3, TIGD7, ATP8B4, RBM11, LIPM, SP110, C2, DRAM1, FBXL5, SERPINB8, NKD1, CLEC6A, NANS, ARK2N, CCL8, MPZL2, NBN, FYB1, IGFLR1, TRPV4, CTU1, TAGAP, TMED7-TICAM2, IFIT2, VCPIP1, TMEM167A, GCH1, ZCCHC24, TFIP11, ABL2, C3AR1, KANSL1L, ADCY7, SDSL, DNAJC6, HPSE, TMEM123, STIL, TIFA, ASPRV1, TRIM6-TRIM34, NDRG1, PARP10, KCTD11, IFITM1, SUPT20H, ACTA2, FAM20C, MGAT1, IFIT3, RAPGEF3, SEC24D, GIMAP2, ISY1-RAB43, ZNF117, DTX3L, ZFHX3, PXT1, FOXN2, SLC2A9, ACSL4, QKI, FPGT, MARCO, STAB1, ELOVL3, SQLE, TRIP12, PLEKHO2, RHBDF2, ATF5, TRANK1, SAMD9, ADA2, SLC6A12, ZNF684, UBE2S, INSL6, WASHC4, LATS2, NBPF19, HINT3, LILRB1, CNIH4, CC2D2A, CREM, DAPP1, SLC1A3, SLC16A6, ITSN1, TRIP6, KLF4, HSPB9, C6orf47, STAM2, WSB1, CD163, ARHGAP22, ENDOD1, CASP10, NOD2, TNFSF15, ZDHHC20, KCTD12, PTK6, SPOCK1, SPG11, TMEM150B, ASPHD2, HMCN1, TOR1AIP2, LGALS1, C11orf21, PLSCR4, SLC26A8, CIMAP1B, FCER1G, SEC24A, EIF1AY, RTP4, SCIMP, TIMM10, IFIT5, TBC1D2, RHOBTB3, IFI44L, PARP12, SRGAP2B, MTMR6, CD300E, KCND1, CREG1, EAF1, GLMP, SNX10, USF1, IL18, BCL2A1, ACO1, IFI27L2, STK3, TTC21A, LGALS8, ABCG2, CNDP2, NBPF14, MIA3, SLC27A3, NEXN, TUBA8, ANXA2, CRYBG1, COPG1, PTCH2, MVB12B, FITM1, APOL6, EVI2B, PHACTR1, SMC4, GGCX, CENPN, SMAD1, APOBEC3A, GAPT, SORBS1, EPB41L5, RRAS, TNFAIP3, AKIRIN2, CD36, SLC25A24, BMF, GBP6, KLHDC8B, RNF169, CPT1B, ADORA2B, IFT56, GPR155, FAM241A, HIF1A, ZBP1, TBCEL, DDAH2, PRDM1, RAB23, FAM110A, CHSY1, PHIP, HDX, VCAN, OSCP1, PIAS1, SAMHD1, ABCA1, CDADC1, HHEX, SH3TC1, CLEC7A, PTPRO, CPEB3, PI4K2B, NHSL3, ATXN7, SLX4, CXCL8, TOR1B, NCSTN, IFIH1, CAPN2, THRAP3, RNF135, HEXB, LGALS3BP, NLRP7, PLAGL2, FMNL2, MOV10, HMMR, MTF1, PLA2G15, ANOS1, EMP1, MTMR11, DPYD, IFITM2, IL1RN, CALHM6, LDLR, MAP3K8, ZEB2, RNF31, VWA5A, NCOA7, SP100, APLP2, PRKAB1, IGSF6, CCR1, LILRA5, KDM2A, CSF1, UNC93B1, MYO18A, PRKD2, GALM, STARD8, DOCK11, MGST1, CYBB, APOBEC3B, ADAMTSL4, IRF1, UBE4A, ABTB2, PML, TAP2, CTSL, MAP3K6, GIMAP4, DIP2B, FGL2, FMR1, SLFN12, HMOX1, MATCAP1, SPHK1, NUB1, AANAT, APC, ETV7, CMPK2, SLC17A5, ELF4, KIF23, TRIM25, DNA2, PHACTR2, ANXA1, CSRNP1, CLEC2B, SRC, CHRNB2, C1QB, POLE2, WDFY1, CLIC4, KIR2DL4, HCAR2, MPEG1, PNPT1, SESTD1, NCKAP1L, BAHCC1, MYOM1, IGF2BP3, B3GALT4, MT1F, DIAPH2, CKB, HES4, PPP1R15B, PSTPIP2, CEACAM1, IRF2, MYOF, FUT4, MGME1, FZD2, HGF, NLRP3, GCC1, HS1BP3, ST14, PPP1R26, EPHB2, DMXL2, IL27, IRF5, CD1D, MAP3K5, KIAA0930, NLRC5, KLF6, OSM, MARCKS, EIF4G1, ASGR1, GSDMD, IFI6, G0S2, FAM13A, B2M, IFITM3, TREX1, MTMR4, RSAD2, CHD1, KIAA1958, DYNLT1, RAB24, FAM111A, SLC2A12, KYNU, DRAP1, BATF, CCHCR1, GBP1, MILR1, FBXO39, TRAFD1, STPG2, AIM2, UBE2L6, SIGLEC5, ADPRH, JUP, PARP9, OAS1, CPEB2, IFI16, RIN2, CAST, C1QC, RUBCN, NUFIP2, EIF2AK2, DDX60L, SLC46A2, BATF2, CTSH, FCGR3A, SLA, PIK3AP1, FZD5, ZNF763, ATOX1, SERPING1, ADAR, HFE, TMEM60, PTBP2, LIF, MOB3C, SCG3, ZNG1F, ARHGEF11, CDK17, ACOD1, EPSTI1, KLHL6, BTN2A1, PLCB3, CCR2, HERC5, STAT2, TCN2, DOCK1, PPCDC, PPM1K, EPG5, TPP1, OASL, LENG9, RIC1, RMI2, CCL2, MDP1, RNF146, SPART, ATP2B4, P2RY6, LHFPL2, RTCB, PDK4, SLC7A7, TDRD7, EXOC8, ACER2, FRMD3, APOL2, CGAS, ACER3, MMP14, FCN1, NUP62CL, ATP13A1, PRRG1, ITPRIPL2, KIAA1328, ST8SIA4, EPB41L3, TIPIN, LAMP3, GTPBP2, KCTD14, GRIN3A, PDE4B, PMAIP1, UTY, SUCNR1, SETX, SPECC1, IGFBP7, ZNF438, PLEKHN1, FKBP15, TRIM69, RAB33B, SMAD6, TRIM34, ASCL2, TRIM36, P2RY14, PHLDA3, AIFM3, STK33, ZNF496, HSH2D, ANKRD22, MAP3K1, COPB2, PARP14, NDUFB3, DUSP6, MS4A4A, LCP2, BATF3, LPP, BLVRA, CMTR1, SOCS3, FKBPL, PHF11, DPYSL2, FHIP2A, MT2A, MFSD2A, GALNT3, SLC38A2, TAOK1, KIAA0040, COXFA4L3, ZEB1, SULT1A4, PHLDA2, AOAH, CYSLTR1, MX2, UBASH3B, SIGLEC7, SCPEP1, PLSCR1, IFI27, NTNG2, DUSP3, ACOT11, NEU1, TOR4A, BLTP2, SNRNP35, SERPINB2, PRRG4, OR2B6, DIAPH1, SCARB2, EIF4E3, TNFSF10, NCOA2, RIMBP3C, CYFIP1, TICAM2, SLC2A6, ARFIP1, CST7, RGS3, HERC6, TTC7A, KIF20B, BTN2A2, HORMAD1, CST3, IRF9, SYTL3, MSR1, SIGLEC1, KLLN, DCBLD2, SLC30A1, UBA7, C1GALT1, CARD6, IPO4, UEVLD, OR52K2, LAP3, ADM, GBP2, RPAP2, RIN1, CNOT1, FUCA2, YPEL4, RNASE1, RAB8B, REL, DDX60, GALC, CHMP5, C5, MMP17, ELMO2, CTSB, TMEM252, MYD88, LILRB4, CTSD, PDCD1LG2, HESX1, SMCO4, ZNG1E, GM2A, SAMD4A, ARRDC3, NAGK, SPIC, SAT1, TLDC2, HSPA1B, BTNL3, CASP1, IL1B, ACP2, AP5B1, RNASE4, HAVCR2, MDK, DNAJC13, MASTL, SLC49A3, RPP21, TFEC, ASGR2, CLEC4D, CYREN, ATAD2, OAS3, TMEM260, TRIM22, ZNF396, RAB34, KIAA0319L, PARP11, CLIC2, SIGLEC16, SLC24A4, MS4A4E, TGFBR1, IFI30, OGA, TCF7L2, SPATA13, NAT8, CDKN1A, HECA, SRGAP2C, IRAK4, MNDA, PATL2, CD14, NT5C3A, PLXNB2, RAB12, CFD, LY6E, ZC3HAV1, SCUBE1, LCT, KIF13B, LACC1, FAM8A1, AGRP, MAP3K21, MICB, GRN, ZNF81, SPTLC2, KDM6A, ADGRE1, ZNF429, CAPG, ZNF701, KPNB1, RIGI, TBC1D8, ASB9, ZFYVE26, DEPP1, CREBRF, FBXO6, GPD2, ME2, LTBR, MFAP3, ANKFY1, TRIM5, IER2, NMI, GIMAP8, OAF, ZDHHC13, GLYAT, C2CD3, GPR37L1, FANCA, PIGC, SERTAD1, LYSMD2, UBQLNL, BRCA2, PNKD, MAP2K6, UNC5A, ADAP2, ANXA5, TTYH3, ANG, MERTK, RHPN2, TNPO1, CLEC4G, TMOD2, C10orf105, SLFN11, HNRNPLL, CEMIP2, MT1E, CTSS, GADD45B, BICDL2, C17orf58, RSPH9, NHSL1, AKAP13, CLEC4A, LBX2, RNF217, GRIN2D, EVI2A, FNDC11, DISC1, TMEM140, TRMT1L, FZD1, GBP5, WDHD1, ATF3, TMEM170B, APOF, CETP, ANO5, CCRL2, XAF1, ZNF267, ACOT9, KPTN, ZMYND12, TNNT1, UBE2D1, CD300LB, VAMP5, PGAP1, KLHDC7B, BTN3A1, PRR14L
Column: Table_7.xlsx-Sheet1-green

Paper: PMC9670818 (part 5 of 6)
